Paper: PMC12053221 (part 2 of 3)
Gene lists read by software from the paper's tables and supplementary files (Rummagene). Names were converted to human gene symbols, whatever the organism studied; row order is not kept.

Column: 401_2025_2884_MOESM2_ESM.xlsx-ST2_immOL-C_markers-names
Genes (1511): SPTLC2 PTPRK ZNF609 APPBP2 ZNF91 ZNF37A NKX6-2 CPEB2 DLGAP2 NECAB1 CPOX BAZ2B CHL1 NDRG1 TANC1 SCLT1 SPEN ANXA4 PRKAR2A SPIDR HECW1 EML1 ARNT2 ABCA6 EFR3B DCLK1 KIF6 ASCC3 CLASRP FCHSD2 USP34 SLC38A9 ABCG1 DNAH6 RBPJ NAIP ARRB1 VPS35L TESK2 USP40 HOMER1 N4BP2L2 SLC44A1 DUSP16 ZSWIM6 MAP4K4 ZRANB3 SETX SLIT2 MPP2 SPAG9 SCN3A MSRA RRBP1 ABLIM2 NCAM1 PIK3C2B TBCK HECTD4 ZDHHC14 DAAM2 AGBL4 RANBP17 RYR2 OPALIN HAPLN2 CDH20 TRAK1 BTBD3 ARHGEF7 TMEM165 PIP5K1A SPOCK3 RDX CDKL5 ZNF704 CERCAM WDR44 NMNAT2 LDLRAP1 GAB2 CTTNBP2 GOLM2 LRP2 MAP1B C1orf198 ZHX3 RAP1A DNAH17 NECTIN1 CCDC144A CNKSR3 C12orf76 GIPC1 ZNF189 STXBP3 NEK1 CDC42BPA FOCAD GOLGA4 MOG DPP6 CAMK1D STK39 FRMD5 IGSF11 BCLAF1 MT-ND1 CAMK2B RFTN2 CCDC138 LRRC4C CDC42SE2 CRYAB FCHO1 ARHGAP44 DIPK1A PLXND1 FAM13B PTPN13 PAFAH1B1 JAM3 SPG11 BAZ1B RPS6KA5 RILPL1 REV3L NXPE3 PWWP2A CRTC3 ANKRD36C SASH1 GRIK2 MAP2 BCL2L1 GSN SGCD SLC7A14 SEMA6A SVEP1 SEPTIN4 LANCL1 MEIS2 SPATA22 APLP1 PTK2 ROR1 HDAC11 NEDD4L L3MBTL4 CCNY TMEM63A KLF13 GPATCH8 CYBRD1 HID1 NFASC RBM25 GAB1 KCNIP4 GPR137C SLCO3A1 PALM2AKAP2 TRAPPC9 RAB40B ECE1 LGR5 AGMO ANKRD13A ACTN4 METTL16 SGK2 MAN2A1 BDP1 PLEKHH1 HTR4 ZDHHC20 SNCA ANK3 HIP1 LMF1 SPNS2 UBE2G1 MPHOSPH8 DLC1 FAM178B PPP1R12B CCAR1 IBTK RAPGEF3 CDH11 ITPR1 STARD13 SPECC1 ST3GAL4 ZNF644 SLC30A4 CACNB4 TTLL7 BRWD1 PLCB1 TJP2 KIAA1328 MOB3B NSG2 RAP1GAP SV2C GRIP1 ASPHD1 GPRC5B NKAIN2 KCNQ3 RIF1 KIAA1217 DSCAML1 SPATA6 NINJ2 FOXP1 SREBF2 SEMA3B SLC6A1 PRKCZ PCM1 GLTP KLHL4 PCNX2 SLC25A13 RALYL KLF9 SLAIN1 CERS4 GPC5 ANKHD1 SERPINI1 FAXDC2 ASH1L ADGRB3 NEGR1 R3HDM2 PTMA FRMD4B LDB3 TRPC4AP FAF1 NKTR MT-CO2 ZER1 ZNF536 CPM RALGPS1 DGKI UACA PTPRN2 AFMID SLC4A4 CREB5 ATP1B1 TFEB PXK DOCK4 WNK1 CEP350 CNDP1 ERBB4 PLEKHA6 TMEM87A SYN2 TULP3 TTL NPC1 CNTN2 TJP1 PRRG1 FNBP4 NRXN2 MTSS1 PHF3 HIPK2 SRRM3 PTBP2 NKAIN1 MEGF10 EEIG1 CSRP1 TPM4 SETD2 DTNB HTATIP2 ARGLU1 SLC6A15 DPYSL2 PPP2R2A KIF5C SLC6A6 GABRB3 TTLL11 DGKD DACH1 PKP4 LACC1 PTPRG ACYP2 FBXL17 STXBP5 TMEFF1 ROBO2 GPR37 LIMCH1 PPP1R21 LPCAT2 SORT1 CHD7 TIAM1 RAPGEF4 ATP2B2 CNTN5 PLD1 MAPK8IP3 ELOVL7 KCNH8 ZNF708 VPS13A DPYSL5 CDC14B IFT88 KIRREL3 ADAMTS19 PDE8B SRRM1 CLIC4 VPS13D SLC24A2 CRYL1 GRIN2B MID1IP1 LAMA2 RARB MACF1 ENOX1 PDE4DIP BTBD9 ANKRD18A NEBL SLC31A2 RBM6 PHF20 PDZD2 DIP2B STK3 ADCY5 GRID2 CDK6 ATG4C BOD1L1 SPTBN1 EYA4 NAALADL2 HECW2 PPM1H GREM1 TMEM98 ANKH RAB11FIP3 ANLN ACVR1C TAFA4 ERBB3 FGF1 LDLRAD4 TECPR2 ATP9A SOBP PPP2R2C TMEM151A SMURF1 FIGN GRM5 YWHAQ SECISBP2L CYREN PTPRF CDH18 ARHGEF10 MAP7D1 LUC7L3 NCOA6 CACNA1A EXOC6B SLC5A11 ZBED5 DLG2 DGKH EPHB2 SPATA13 DCLK2 RNF125 CSMD1 MLH3 STXBP5L OSBP2 KMT2C UNC5C PCSK2 SH3GL3 PDCD7 HBS1L RGL1 CDH9 PRR5L WDR20 MAGI1 CES4A DNM1 RIN2 PHACTR1 EPB41L1 RHOU LHFPL3 KCND2 TUBA1A EHMT1 SEMA4D TTYH2 AIF1L SNTG1 NEK3 AHI1 LRBA DNMT3A STMN4 CHD4 GAD2 ZBTB7A DYNC1H1 BACE1 LSS SHTN1 ARRDC2 NBEA SLC8A1 FAM107B NUCKS1 SRPK2 ATXN2 DAPK1 UBE2Z ARHGAP5 NDST3 FOXO1 CALM2 SON GNAL PCDH9 HIVEP3 XYLT1 EPHA6 TBL1X GAS7 TCF12 ZDHHC11B PTPRT HOOK3 TMEM184B PCDH11X COMMD1 IQCJ-SCHIP1 RASSF2 GALNT17 PTPN11 FNBP1L PLS3 COBL PROX1 ADAMTS14 STOX2 ENPP6 FRAS1 CNTNAP2 ZMAT1 ZNF280D INSYN2B ACER3 ZEB2 PPP1R14A P2RX7 SPTBN4 MON2 PHTF2 ANKS1B LUC7L2 OSBPL9 TMCC1 CDK19 CPNE2 SLC35F3 FGF12 YEATS2 RGS7 BOK TRAPPC10 HCN2 PHIP DYNC1I1 MAP3K5 SLCO1A2 GRIA2 MAPK10 ASAP2 ELMOD1 TBCD SYT1 FNIP2 BORCS5 CELF2 TTLL5 ENPP2 UBAP1L SLC27A1 ADAM10 PER3 MET SH3RF1 PDE4D FBXO32 PLA2G4C ALMS1 MT-ND4L CACNA1B ARHGEF37 PIP4K2A FAM222B CDH1 GRIA1 COMMD10 NDRG4 DDX24 GABPB2 SLTM GPM6B TLK1 RNF130 CTNNA2 CHSY3 ST18 SLC4A5 GALNT15 PRH1 PDE7B GPI CD22 EVI5 ADAMTSL3 CCP110 SLC39A11 AMBRA1 PGBD5 TBC1D12 RANGAP1 LONRF2 MMD2 CDH4 RNF13 PTPRD SLC25A29 CELF5 SH3TC2 RASGRP3 ERMN FRMD4A TLE4 ACSS2 RETREG1 SYNDIG1 MAGI2 RASAL2 SLK SCN8A CRACDL NOL4L FAM228B SH3GL2 LMTK1 PRTFDC1 RASGRF1 GRIN1 USP48 PCSK6 GRIN2A RAP1GDS1 DIXDC1 MYO15B DOCK10 MYCBP2 PHLDB1 MBP SAMD12 NAV3 MT-CYB ARIH2 DIPK2B PNN ZEB1 SSH2 WDPCP RIC3 ENOX2 PAQR8 DGKB C21orf91 LDB2 GPM6A KIAA0930 STX8 PTPN5 ITPKB LTBP1 PDE4B PEX5L DOP1A PRIMA1 INPP5A PRKCQ COL4A5 PRR14L NUMA1 ARHGAP22 COLGALT2 ANKRD26 NAA25 KCNMB4 AKAP9 SPP1 LRP4 ZNF397 TOM1L2 WDR70 AHR TMEM132C SEMA6D CDKL2 SV2B DOCK5 ROCK2 MXI1 ARHGAP26 GLUL ELAPOR2 WHRN GRM1 RHOBTB1 MYO6 SCARB1 FRY KIF13B TUSC3 AMOTL2 SESTD1 RASAL1 MTMR2 ERC2 RPS6KA2 ADAM19 EYA1 FAR1 COPA RFC1 SNX30 SORBS2 CHADL SLC2A13 CLCA4 GLDN ERBIN AFDN OTUD7B SEMA3C CLDND1 DIAPH2 CYP27A1 GRIA3 MAP1A MAPT PLEKHA1 CACNB2 TENM2 GRM7 CDH19 STPG2 KHDRBS2 SGCZ EIF4G3 TPPP SH3PXD2B PLXDC2 DISC1 HSPA2 POLR2F RNASE1 NRXN3 HERC2 CPPED1 HHIP CLIP2 SORBS1 DIP2C ATRNL1 FTO LRRTM4 CEP290 PRKN ZNF146 RASSF4 KAT6A STEAP1B FUT8 MVB12B CCDC88A CTNNA3 SUMF1 NDST1 MT-ND4 CDH8 MYO9A DKK3 MDM4 BMPR2 NCOA7 ARPP21 KIAA0232 APBB2 CMIP DLGAP1 RABGEF1 FEZ1 CCDC171 SLC45A3 PCGF5 CCDC7 APP MGA ERCC6L2 ATP8A1 ANKIB1 ATXN1 OTUD7A ANO4 DAB1 DSCAM ABHD17B CLIP1 DYNC1LI2 SYNGR2 GCA ZMYND8 MSI2 ZNF532 TSPAN5 MAML3 SORCS2 PRP4K PTN FAM124A SGK3 CNTNAP5 KLC1 TMTC2 RYBP BICD1 TSPAN15 CACNA1C CACNA1D ARFGEF3 ABCA8 SLC22A15 ATRX ZZEF1 TMEM144 SCN1A HSPA12A CHKA MAGEC3 BRD9 HHATL TNS1 PICK1 GPHN MYLIP LIMA1 NEMF LPGAT1 RALGDS FAM222A KIAA0825 TMCC2 ARL8A SORL1 BBS2 OXR1 SHROOM4 HIVEP2 CACNA2D3 PPFIA2 ITGA2 NETO1 ST6GALNAC3 KIF1B KLHL32 FARS2 TJAP1 FOXK1 FAM135B ELF2 LRRC8C FRMPD4 ANKRD36 SBF2 ELOVL6 MYO18A TNRC6A NLGN1 PITPNC1 VPS13B GNG7 TOGARAM1 HTR2C TRIO LIPA ANKRD28 CTNND2 NASP AMER2 CHN1 TNIK LAMP2 MT-ND5 KIF1A RAB6A GARNL3 RPTOR SCD ZNF804A AFF4 MEGF9 MFAP3L SESN3 PSEN1 C1GALT1 TMC7 PDE10A USP32 ZBTB16 STAT2 ITSN2 FAM171A1 HNRNPDL AKAP8L SYT16 SNX29 PALS1 VMP1 AP3B1 CLIP4 MBNL2 ADAM23 ITCH NIPAL3 USP31 ELOVL1 ASTN2 INPP4B ENOSF1 DYSF RBFOX2 MAP6D1 PDE8A FBXL7 UBE4B RYR3 HYCC1 ZFAND3 CDK5RAP2 PRKAG2 MT-ATP6 NTRK2 SEMA4B BCL2 PRRC2C MCF2L2 SREBF1 SLC4A8 BRD10 UVRAG MYT1L MRTFB NRCAM AFF3 SANBR HERC3 TENM4 SGK1 MAL PLPP2 PTPRO TAFA5 GUCY1A2 SELENOP JUND GOLGB1 HYDIN MGAT5 OSBPL6 RFFL MEF2A CIT SCN2A MYO5A DBNDD2 MTUS2 MEIS1 RTTN TCF20 SIK3 PICALM GALNTL6 PHLPP1 NETO2 PLP1 ARHGAP1 QKI TMEM273 RTN1 XKR4 XKR6 DPH6 GRB10 ADK SMYD3 FMNL2 TRPM6 MT-CO3 TMTC1 LGI3 NALCN CUX1 CYP2J2 HPN KIAA1755 DHCR24 DDX17 CNTN1 JAKMIP2 ADGRL1 STARD9 LRP1B PLD5 NFIX SLC4A10 PIK3CB REPS2 DOCK9 PCP4 CSMD2 SIPA1L1 PI16 CBFA2T2 HSD17B4 TCP11L2 MYRF PDE1C TMEM132B FECH UBE2R2 CCDC122 EPHA7 TMCC3 CADPS SNRPN RGS3 RNF213 TOB2 SNX9 NELL2 BIN1 NIPA1 PTGDS MBD5 AGPAT4 PDE1A IQGAP1 ZNF451 SDCCAG8 FA2H NTRK3 TMEM178B RAB11FIP4 SFMBT2 PLAAT3 IWS1 ARID4B SNX19 NFIC IVNS1ABP DLG1 DAPK2 SRGAP3 FNIP1 FRYL RBFOX1 CSMD3 NALF1 ZNF638 TET3 ZNF721 CAMK4 AGO2 WWOX MINK1 PDE6B PADI2 LRRC1 PIGL ADSS2 INF2 ANKRD12 OPCML MDGA2 RIC8B GREB1L ZNF652 SH3PXD2A TANGO2 LSAMP STRIP2 ARAP2 SGSM1 MAPRE2 ANKRD11 PPP1R16B CLDN11 LHPP RNF220 KAZN EVL PPP3CA CTDSPL RAPGEF6 HERC1 PCNT GCLC HSP90AA1 CPEB1 LRRC7 BBX ADIPOR2 MVP BABAM2 IRAK2 TPCN1 CELF1 SLC9A7 FMN2 NFKBIZ NBAS TTC7B GPR149 SSBP2 ATP2B1 CA2 TOX3 VSTM2B CHD9 KALRN ANK2 MTERF1 MINDY2 SLC35E4 FBN1 ELMO1 JMJD1C LUC7L EPB41L3 AMD1 DIS3L2 ELL2 AMPD3 OSBPL8 ACSL1 MOBP FKBP5 GATAD2B DIPK2A PRKCA ABCA2 OSBPL1A PPP4R2 TRIM9 SLF2 SLC22A23 MCF2L MAN1A1 CD55 ATF7 BCAS1 DNAJB2 KCNMA1 QDPR EVA1C FAM13C ZC3H6 PLXNA4 ZFHX4 CDR2 LIFR CLMN SLC48A1 ACTN2 MTURN ARHGAP21 CADM2 EPB41 CYRIB CPLANE1 LRFN5 KCNK1 ADD1 KEL CNTNAP4 WDR7 DNM3 PLLP AOPEP CALD1 NAV1 NADSYN1 SGIP1 CALN1 LIPE KCNQ5 PCDH7 RAPGEF5 KCTD8 AIG1 DNAAF9 GTF2IRD1 FAM241A NDE1 ARHGAP23 KLHL2 ASAP1 CPQ LRRC8D SYNJ2 ARHGAP35 RASGRF2 CPEB3 TLL2 VRK2 EDIL3 FSTL4 DCC DEPTOR SLC13A3 ADAMTS4 PRUNE2 GAREM1 RUFY2 DNM2 SPOCK1 AK5 ATXN7L1 SLC35D2 FAM193A MFSD6 ACTN1 MAP4 R3HDM1 UGT8 GOLGA8A ZC3H13 MT-ND3 CAPN3 FHIT ERC1 ZBTB37 JAKMIP3 GPC6 PTPDC1 VPS13C EFNA5 PLCL1 SEPTIN7 SAMD4A GABRB2 CHRM3 SPIRE1 INSIG1 NLK DENND5A KDM4C NAV2 BCAS3 MYO1E TANC2 SHB PPP6R2 ABHD18 MT-ND2 GNAQ EVI2A SYT9 DOCK1 TTF2 TPRN MAG KSR2 BRAF AGAP1 DYNC1I2 ZDHHC9 LRRFIP2 TP53TG5 FRK CCSER1 MAP7 PLEKHA5 SACS GRM3 NCKAP5 ATP9B LRRC4B RAD51B ASPA TMEM64 SEC14L5 TARS3 SRRM2 CBR1 IGF1R PLEKHG1 PATJ PI4KA MICAL3 TTC7A SVIP MYO1D SETBP1 AUTS2 RELN NCBP3 PCLO SORCS1 NT5DC1 ATP10B GXYLT2 ZNF780B RAB30 TUBB4A TRIM2 NEO1 SLC20A2 KMT2A MT-CO1 KDM6A PARD3 INSR BPTF PIEZO2 TENM3 DPYD FNBP1 RCAN2 PLPPR1 SCFD2 PPP2R5A GABRG3 PPP2R2B PRKCB BIRC6 CPB1 SNX24 CDK18 SNX6 RNF217 WASHC5 SNAP25 MYO9B ATP8A2 FTCDNL1 CNTN4 ATG13 C9orf85 RORA INVS CACNA1E CDC42BPB FAT4 RABEP1 ASIC2 FLNB RABGAP1L ZFC3H1 ECPAS PPP2R3A MTMR10 EPB41L2 BRF1 KCNJ2 PLEKHG3 MAPK6 PSD3 MAN2A2 EFHD1 PTP4A2 ANKRD30BL EZH1 HS6ST3 CEP85 ANKRD36B ACACA MAPK8IP1 TULP4 GNAI1 TMEFF2 KNOP1 SMOC1 PRR18 MTUS1 RSRC1 THRB AKAP6 ZBTB44 DTNA CALM1 ADAP1 CAMKMT CUEDC1 ELAVL3 PTPRE DICER1 MACROD2 BEST1 SLC12A2 HDAC4 RIMS2 ZNF385B CARNS1 CNP UNC5D GJC2 GNB1 NRG1 B3GAT1 ENDOD1 NUAK1 RCAN3 RTN4 FAM53B KANK1 MDN1 ADAMTS18 GPR158 DST CDH12 TTC14 SH3BP5 LARGE1 NOS1AP ITGAV GNAO1 CCDC82 LRRC8B KLHL3 SUN2 JAZF1 ZKSCAN1 CAMTA1 TMC6 KCTD16 EEPD1 ERMP1 UNC80 TSGA10 HS3ST5 DENND11 FGFR2 IL1RAPL1 LRRC63 PLCL2 RAI14 S100PBP GABRB1 CYTH1 GALNT6 ATM LPAR1 LDLRAD3 ANAPC5 CCNH USP54 COL18A1 TMTC4 INTU CACNA2D1 MTMR7 TRIM59 ARHGEF2 HTRA1 SYN3 KLK6 IFT80 MCTP1 EPS15 TMEM235 CRYBG3 ATP11A GLCE BLTP1 NSMCE2 SCRN1 CELF4 WDFY2 UNC79 STRN ABLIM1 QTMAN ZNF706 DIP2A DOCK3 ADGRL2 ZFYVE16 SYNE1 CNKSR2 DPP10 NTM SIK2 KCNH1 AGTPBP1 UBE2E2 RAD50 SAMD4B TPD52 ZNF462 LARP6 USP47 NSD1 RNF150 SH3BP4 PAM ROBO1 MOSPD2 PACS2 KCTD7 ANO3 CORO2B FAAH ITFG1 CCDC91 FAT3 POGZ IP6K3 PMP22 ZMAT4 PLXNB1 SHISA9 ACAP3 FGF14 NCAM2 CLASP2 PAK3 HIP1R UNC5B YPEL2 MAST3 SNAP91 PSME4 TTC3 CSRNP3 DENND4A DMD UBR3 CATSPERG NRG3 CDK17 NRXN1 IPO13 CEP170 SYT14 PREX1 KIAA1549L C10orf90 DYNC2I1 RIMS1 TAOK1 DNAJC6 DUSP10 TACC1 FOLH1 NPAS3 CAMK2N1 CLVS1 SRCIN1 EML2 FGD4 GRID1 TLN2 ELF1 FDFT1 SCAPER PLCH2 TF PPP1R3E

Column: 401_2025_2884_MOESM2_ESM.xlsx-ST2_PDAO1_markers-names
Genes (2112): MT-ND5 PSAT1 ADAMTS1 PADI2 SRSF7 SFTPC RPS5 ZFP36L2 ATG13 DNAJB2 HID1 ANLN PPP3CA MAP1LC3A INSIG1 CSMD3 MUSK EPB41L3 LRRTM3 ZBTB16 IP6K3 PICALM HDGF SGCE CDK2AP2 EYA4 CBX6 HMGB1 KRTCAP2 ENOSF1 PPP2R3A ARL2 C1orf122 ATP5ME RALBP1 NLK MT-CO2 EFR3B PCMTD2 FAU USP31 ENO1 ANXA4 CNP NKAIN2 TMBIM6 ERBB4 ICOSLG EPHB2 ATP5MG SEPTIN8 NENF MAPT UBC EMC10 RTN4 DBNDD2 HDAC5 SMIM26 RPL12 PRCD GABPB2 RPS29 ATP6AP1 SERINC3 SRP14 SRPK2 CDK6 TSPYL4 CDH8 PHF19 ERO1B MYADM TMEM98 LIPE TMEM184B LHFPL2 NPTX2 GLDN AHR EPHA3 SMIM5 RNF125 CSMD2 ZBTB11 RPS7 ARID5B EFCAB7 CCT8 MLH3 RPS15A XYLT1 PHYHIPL ARF1 CLIC4 MVB12B FTH1 SFR1 PIEZO2 METTL26 CCNH ATM HSPA1A CCT7 RETREG1 SLC35E4 BBS2 HMG20B NME3 THBS2 KTN1 CCT4 FCHSD2 TRMT13 ANO4 PLLP ARHGAP1 ACYP2 ASPHD1 TPM4 PDE1A UNC5B SYNC HSD11B1 SSR4 MYH11 DIPK1C KRT10 LURAP1L AGPAT4 NDUFAF3 SLCO3A1 KLF9 JUP ZNF706 PHPT1 NUAK1 NME2 ZDHHC20 GCLC NOL7 RELA REPS2 GJB1 SHB MYH9 NDUFV2 HNRNPK GLUL ZDHHC11B PTPDC1 ANKRD23 RPS26 RPL5 SRSF5 EMC6 H4C3 REEP5 ETV5 CGGBP1 ZNF565 MT-ATP8 ELOVL1 PAIP2B ARRDC3 TMTC4 CCNI CDH1 NUB1 UBE4A MARCKSL1 ASAP2 SGTA BAG3 EPS15 WDFY2 OSBPL1A CDK18 IGSF8 HSPD1 OLIG1 MOSPD2 PRKCQ RPS17 KLHL13 TGOLN2 ERF TMEM131L ROGDI VWA1 RHOBTB3 GCNT1 MAGEC3 SMC4 BCL6 NUP210L SLC30A4 SF3B2 PLP1 UQCR11 RPL35 MINK1 RPS6 FECH TMEM125 CCDC90B LRP1 KCTD13 KCTD4 NDUFS7 SCN1B LRRC58 SH3PXD2B RHOB DNAJB4 RBX1 USP47 RPL3 PRDX2 FNBP1 FGF1 MYO1D RRAGD TJAP1 ATP5MF ARID4B FLCN CRHBP SLC5A11 FKBP8 ANKIB1 RPL34 PPP2R2C PTP4A2 ATF7 BTD PNKD MTMR2 BTBD3 DDIT4 ZNF483 GUCY1A2 TPT1 RALGDS EPB41L2 PPP1R14A TLN1 A1BG COXFA4 UGT8 RPS24 HPN FAM222A FAM107B TMED10 AIP AMN1 TMCC3 CDK11A NDUFB4 RPL21 MAZ MAT2A MICOS10 FBN1 UBAP1L APOD CCDC122 RPS28 PURB ETFRF1 CRLF3 DUSP16 ATXN1 MT-ND2 FNIP2 ACSL1 GAPDH MT-ATP6 LDB3 PPID PLEKHH2 SERF2 KIAA0930 RNASEK NSMCE2 CPEB1 RAB11A H2AJ GSTO2 ATP5MJ SPTBN1 SELENOK GSTK1 CYREN MTMR6 EVI2A TPP1 ZNF862 SRRM1 DIPK2B EDF1 MOG PEBP1 DUSP10 ATXN7L1 CNDP1 FMN1 CDK5RAP2 SPINT2 ITM2A PCBP1 POLR2F AFMID BACE1 SGK1 LGI4 RPL17 SHC4 CNKSR3 TATDN3 PDZRN4 ELMO1 ERLEC1 EEF1G MAST3 MYH7B PWWP2A KEL EDA MTMR14 TMT1A TTL TMPO ANKRD13A CPB2 ANK2 PRR5L HINT1 S100B DNAJB1 CTSD RPS18 BPNT2 ALAD CDC42 RUNX2 PSRC1 SLAIN1 SAT2 MTUS1 GUK1 RIF1 STARD13 ACSS2 GALC PARK7 SLC6A12 LRP2 XPO1 DYSF PUF60 NFIC L3MBTL4 FN3KRP ST3GAL1 SEC14L5 SEMA6D AUTS2 FNTA KCNK10 RPL28 TMSB4X CRYBG3 EXOC6B RNH1 FAM181B CLOCK OMG MPST ZEB2 BBIP1 MAP7 EIF4A2 SHTN1 SALL1 COPE RPS16 ALKBH5 NEO1 SORL1 CDC42EP2 IVNS1ABP KLK6 NDUFS2 FSCN1 ENPP2 TTC1 MIDEAS B3GAT1 GABPA RAP1GDS1 PA2G4 NOTCH1 PI16 MAN2A1 DISC1 TMEM63A DDIT3 MEGF9 PRR18 TJP1 SATB2 UFM1 FILIP1L RNF130 IL1RAPL1 HERPUD1 PIGK NDUFB2 IQCK NUDC DTHD1 PUS7 ATP5F1B UBA52 TMEM123 LRRN1 MORC4 KIF1A RAB14 KLHL32 H2BC21 MYO18A RAPGEF3 NDRG2 SELENOS KEAP1 OSBP2 TRIM13 ART3 ZFAND5 ZNF24 RGCC TUBA1A YWHAG SCRN1 C10orf90 UBE2Z PEA15 TRAM1 SFRP1 PTPRF DYNC1I1 DPYSL5 TSGA10 BCL2 HSPE1 NEDD8 MAP6D1 SYT9 DENND11 IFT80 KNOP1 LATS2 HSP90B1 CENPB LHPP GPS2 ZNF471 TPM1 MYBL1 YWHAB ST6GALNAC3 VXN SRRM2 SHMT1 MARCKS MORF4L1 SORBS1 PLAAT3 HS3ST5 RPL6 PTGDS EGLN3 KLHL24 METTL16 CDKN1B SAP18 PPM1K RAP1A EFCAB14 RNF217 NUBPL BEX2 ARPP21 H3-3B SPATA13 RPS12 FRMD4A FDFT1 LDHB LLGL1 ADGRE2 BEST1 ATP6AP2 KATNIP GRHPR PPP2R2B ATP11A PXK TPPP SORCS2 SLC20A2 PREX1 HSPA4 WASHC5 ATP5F1D RFC1 CNDP2 TMEM230 NDFIP2 ZDHHC9 RBP7 IPO13 BHLHE41 MT1E PPP2R1B PIP4K2A TBCB BNIP3L SH3BGRL3 MAL RAB11FIP4 ZCWPW1 RYR2 WNK1 ENOX2 ANKRD65 DIXDC1 SHOC1 ANP32A CALM2 NFKBIZ PHB1 LPCAT2 HPS1 GINM1 TMEM59 SHROOM1 RNASEH2C CLDN15 SNX29 PLS3 PPM1D ZNF146 DAD1 ZFPM2 SEMA3C HSPA4L SCARB2 HDAC11 NRXN3 FAAH DDX6 HSP90AA1 NAV2 TMEM179B DYNC1H1 ARHGEF37 SEPTIN2 TENM3 CLMN CDH20 SELENOP ARIH2 ZBTB40 SOX8 PTPRE SFMBT2 FAM53B IGSF11 ADGRE5 PLOD3 ZBED5 MAP1LC3B CAP1 LZTS2 BROX KLHL2 FZD5 UCHL1 SHROOM4 ARAP1 CDK17 EEF2 C18orf32 PPFIA2 RTTN LRRC8B CCDC82 FOLH1 PIM3 TSEN15 PRKCZ CMTM5 MPC1 TPRN PDE6B DAZAP1 RPS19BP1 MRPL18 TBC1D12 ZFPL1 CAVIN1 SLC5A3 HMGXB4 GAS6 ALDH3A2 MBNL2 TMTC2 MYRF RPS27A SORT1 NIPA1 TTLL11 ITPKB OST4 P2RX7 PPP4R2 NRBP2 PROX1 PIK3IP1 ANKUB1 MON1B DTD2 SLC4A5 SUN2 CAPN3 ERMP1 S100A6 NDUFC2 TMED7 CADM4 CYP2J2 PDE4DIP THY1 KCNJ2 ATP8A1 RPL23 STPG1 ACTG1 CCDC88A SPCS3 SLC39A11 ACP7 ARL6IP5 ZIC1 STAG2 BLOC1S1 HSPA2 SPOCK3 C9orf78 SMURF1 PRKD1 ELF1 SNX3 SLC4A8 ZNF302 CIAO2B SPSB1 TMEM106B PHF3 THAP5 GRM3 NXPE3 PSG8 DLG2 CD82 LRRC63 COX19 TLE4 STXBP3 DCTN1 TMEFF1 PSEN1 TACC1 ASTN2 OAF AKNAD1 PGRMC2 DUSP18 LRRC8C MET SAMD12 C5orf24 PDE5A RDX UST PAQR8 PMP2 NEK7 ITGA2 HEATR5A SERPINB1 COMT NFKBIA DSTN PSMA3 ITGB1 CLDN11 IWS1 FAM91A1 GABARAP CERS2 AK5 MPP2 NOL8 MACIR VRK2 PTPN13 GNAS LARP6 CRIPT NOL4L UBALD2 ZC3H13 SNRPD2 NADSYN1 COX6A1 ITGB3BP FRYL KANK1 RPL30 PTTG1IP MTRR GALNT6 PIK3C2B SH3BP5 EIF3G H2AZ1 CTSF RACK1 COX4I1 KCNH1 RPS3A PFDN2 PCGF5 SEC11C ATP6V0E1 RPLP2 ITGAV ADAMTSL3 HDAC2 INIP EIF1B TOMM7 AKAP19 KCTD7 CDC42BPB ZBTB1 EVI2B RHOBTB1 HSPB1 DNAJC22 TTF2 TRMT10B ELAPOR1 BTF3 SOD1 DIS3L2 CFL1 EEF1A1 FAM178B TPPP3 SLC25A13 TMBIM1 LMTK1 RPL23A DYNC1LI2 DOCK4 SLC44A1 ARHGAP23 ENPP4 TMEM258 IQGAP1 NDE1 HIVEP1 ENOX1 HNRNPH3 SPECC1 ARHGAP24 TRPM6 CPM LTBP1 PGRMC1 PTPRD ANKRD12 LRP4 TULP4 C9orf85 TANGO2 CDC42SE2 CNTNAP2 HINT3 WBP2 SYPL1 ITPK1 YBX1 CHPT1 OLIG2 TOB2 IKZF5 CDC42EP1 LANCL1 PAQR6 PDCD4 GALNT15 CERCAM DLC1 MSH6 CHRAC1 PDE1C RNF13 C21orf91 EVA1C PALS1 C14orf132 KCNH8 IL6ST FN3K ATP6V1E1 PLPP2 ERMN APP VAMP2 SEZ6L2 COX7A2 CLU OTUD7A KIF13B YWHAZ CHORDC1 SREBF1 APCDD1 TAFA4 GNAI1 SF3B6 SGK3 MFSD6 RPL18A EFCAB13 COMMD6 GJC2 AVEN SPCS1 ATP5F1E ARHGAP21 ELOB FBXO32 COL4A5 MYOT MEGF10 FAXDC2 ADAMTS4 WHRN CALM3 SLC27A4 RAB40B INSYN2B PNPLA6 SET EEF1D HSD17B12 PSMB1 PALM2AKAP2 RELN RNF141 SLC38A9 STRN DICER1 ANP32B BOK FAT4 SFT2D2 PDAP1 LRPAP1 NUCLEOLIN CREB5 FMNL2 MTMR10 USP14 SLC13A3 ARGLU1 PSMD8 TMEM132C TMEM64 ELF2 SLC6A15 APOLD1 GULP1 FGD4 ALKBH7 ADAMTS14 GPR137C SMARCA5 TESK2 ABCA6 PLXND1 PAQR4 C11orf71 TMEM140 PPP1CC PRTFDC1 SERP1 GLTP ADAM10 RAB33A KIRREL3 GPR37 FANCL ARHGEF2 ATF4 CDKN1C THEMIS WDR44 CCDC59 OSTF1 STEAP1B PPP1R16B CELSR2 NINJ2 COPS6 ERBIN RAD21 NACA PAPOLA CYP27A1 ATOH8 SLC25A4 IRAK2 UFSP2 RPL22 RPL14 TJP2 KCNMB4 RENBP RPL10A ZC3H6 PPP2R2A FOXO3 HBP1 MOBP PHGDH RALY PSME4 CCP110 SERINC1 RPL10 RCAN3 ELOVL7 PACS2 RPL37 LTO1 NDUFA13 SLC45A3 MAN2A2 PCDH10 CUTA PDGFA DIP2C RPS6KA5 DST SYNDIG1 ITPR1 SEPTIN7 MAP4K5 SLC39A6 SRP9 EFHD1 EID1 IL3RA NCKAP5 ZDHHC11 ACTN4 RPS27 SIK3 CYTH1 SAR1B RPL4 PRKAR1A FCHO2 RPS9 CRIM1 MAPRE2 ATG4B SLC7A14 TECPR2 BCLAF1 ITCH PLA2G6 DIP2B PPP2R5A SLC1A3 HACD1 ADAMTS18 DEPTOR ZBED11 PITHD1 LSS DOHH SLC38A2 SLK SLC22A17 MID1IP1 TARS3 SEPTIN4 ARLN UBB HEBP1 MT-ND3 SLC24A2 RBIS HACD2 MAML3 SGMS2 GIPC2 GTF2A2 VAMP3 CALM1 GNAO1 RNF103 RFFL NMUR2 SLCO1A2 NKAIN1 INPP1 LGI3 NALCN ROR1 AP1S2 TOM1L2 GPATCH11 MATN2 WDPCP MOB2 PNPT1 LRIG3 ELK4 C2orf69 ATG4C LHFPL3 PIK3R1 NCAPD2 ASPA PPP2R3C TMEM144 MAK PCSK6 TIMP2 ARL6IP1 SEMA4D RHBDL2 FKBP5 BEX4 GATM SCRG1 TCIM NCBP3 COX8A DUSP22 THRA MAP7D1 SERPINI1 ACVR1C DCXR GOLGA7 HCN2 RPS15 CD59 CRYAB CCDC117 WASHC4 SERBP1 ZBTB38 GAB1 CPPED1 PSIP1 SH3PXD2A RBM8A BCAN KIT CRBN NR1H2 RPL11 PPM1H ATP9A CYLD RPL8 PIR SPNS2 RPL27 ANAPC11 CDK19 MRPL41 COL10A1 SSH2 EPB41L1 HSBP1 C12orf56 RPL19 VPS4B ACER3 CD200 RPS14 IRF2BP2 MAG PDE7A TRIR DPF2 ADAM19 ENDOD1 ESRRG DDX3Y ANAPC16 CABCOCO1 TMEFF2 SUGT1 RPL32 CPB1 CALR GAMT HTATIP2 ATAD3C GASK1B PTPRK GET1 MXI1 GKAP1 UBXN1 TMPRSS5 PDIA6 PSMB5 SPOCK1 JOSD2 SMC2 PHIP MRPS6 RPL35A RPS4X ECPAS CALN1 GPIHBP1 RPL29 HSPH1 ROBO1 BUB3 POC1B DAZAP2 ZNF189 CDKN2A NRP2 NCAM2 SFT2D1 SEC62 KDSR KLHL3 NTN4 DNAJC8 CD81 STK3 CHKA TMEM273 COPA GPR62 PNRC1 SQLE GIT1 MRPL19 YIPF4 GAREM1 ELMO2 SLC6A8 VEGFB ELL2 SMIM29 EIF1AX GABARAPL2 JUND PPP1R21 RCAN2 THBS4 RPL38 SPATS2L RPL13 CAPNS1 NDUFS5 HSPA5 SRSF3 NCOA6 ZDHHC2 RASGRF1 RASA1 SLITRK1 RAC1 TRPV3 LIFR TM2D3 FEZ1 NEDD4L SYNE3 FMO4 RASGRF2 GPRC5B RPL24 GIPR CACYBP SPARC BAALC DEGS1 EFNA1 COX6B1 RMND5A SH3GLB2 BMI1 PIAS4 LAMP2 TAFA5 MRPS5 AOPEP EIF4G2 NOX4 BRD9 ARRDC2 RPL27A OR7C1 SCHIP1 ACTB SNCA NDP FRMD4B STIP1 PEX5L NDRG1 TYMS RSL24D1 MLF2 TNIK NAALAD2 ARMC3 CDC42BPA ENY2 KDM6A ARFGEF3 ANKS6 CHST3 ZNF347 USP16 MYO6 ATOX1 DNAJA1 MT2A CREG2 SVIP MAGT1 NDUFA3 KLHL28 HEY2 NUDCD2 TP53TG5 ADA PLCL1 NOP53 NKX6-2 DDRGK1 RPS27L PPDPF SESTD1 S1PR5 PFDN5 DCC ATP5MC1 TCP1 MLLT6 HBS1L CSRNP3 GDI1 CPOX SLC31A2 RAN DAPK2 ATP6V0B GOPC CCDC138 BORCS5 RASAL1 ANKRD40 RPS13 ARL6IP4 PLD1 DEK TANC1 RPL15 MESD MKNK2 PLXDC2 DOCK9 TMED5 GLRA2 EZH1 LAMTOR4 PCMT1 INF2 AGO2 PIP4P2 FBXL3 CYP51A1 SRCIN1 NECTIN1 IQCJ-SCHIP1 KIF1B CNTNAP4 MT-ND4L HSPA8 EMC2 ALDH6A1 PLAG1 PKP4 PLIN3 SS18L2 NDUFV1 ANKH GARNL3 DUSP7 CEP85 NUMA1 EIF2S2 BRI3 ABHD17B LMAN1 SLC38A1 OPALIN AMOTL2 FKBP4 ADAP1 TOMM20 KLHL21 CD55 TRPC4AP YPEL3 PRRG1 FGFR1OP2 C1orf198 VMP1 JAM3 NICOL1 PTN PLD5 TMA7 AIF1L RFTN2 BCO2 TRAPPC10 ARPP19 SH3RF1 TBC1D8B ABHD3 RTN1 SIRT2 CDH23 SYNJ2 H1-10 HSPA9 THAP9 RPL18 TUBA1B TTC23L BCL2L14 RPL26 GLRX BRF1 CDC50A CADM2 CTNNA2 TIAM1 AZGP1 PFN1 LPGAT1 COX7C MYLK RTF2 STMN1 TPD52 RPL36AL HIVEP2 DPP6 AZIN2 ARRB1 AARS1 RPL9 SNAP23 PLPP1 ATP10B NDUFB9 KIF5C RPS19 ZNF708 MYO1E PRKACB CKB RAB4B LRRFIP2 SEMA3B ADAMTS19 SNX18 ANK3 KLHL4 PLCG2 NUPR1 HAGH AMD1 SELENOM MAPK6 PIGT RRAGA RUNX1T1 PSMA7 PPA1 RPL7 UNC50 UBE2R2 DSTYK SUMO2 NPC1 DNAH17 MAD1L1 COX5B SV2B PPP1R12B DIPK1A PDK4 STPG2 PHLDA3 EIF4H BANF1 PIGC CLN8 RSRC1 YPEL2 KCNIP3 KCNAB1 TRMT112 EML5 CLTA MTURN BIN1 TMSB10 BEX1 RPL37A SRD5A3 PPIB CRTC3 CEP97 MT-ND4 SH3TC2 FXR1 LDLRAD3 HEPN1 SBDS GSTO1 TTYH2 H2AZ2 CNBP CD63 GRIN2A RETREG2 ANAPC5 JTB HSPA1B TKT GCA BEX3 CCNQ GANC H2AC6 ELAPOR2 PCSK1N MTCH1 ITPR2 NDUFC1 SAMD4B RAPGEF6 NUCKS1 SSB MOB3B RPLP1 RPS21 NFE2L1 HMGN3 PACC1 MYLIP ITPRID2 LIMCH1 MT-CYB AP3B1 SNX19 RAPGEF5 APBB1 TMC7 GTPBP1 PEDS1 COX20 NPC2 RPS25 NUFIP2 REXO2 GREB1L KCNK1 FTL TSC22D4 PDLIM3 LRP6 DOCK2 CLCN4 PRKCSH DNAJB6 UBE2B SLC22A23 ABCG1 MFAP3L RPSA PSMB6 ODF2L CUEDC1 H3-3A LRRC1 LITAF ATG16L2 NDUFB8 PAN2 RGL1 MTFR1 PGBD5 SLC12A2 SQSTM1 KIF2A DMRT2 KLHDC2 FAM13C FRK TMC6 NFIX LAMTOR1 FIGN ANKRD49 WWOX CIPC QDPR RBM48 CSTB TMED4 SEC22C CLIP4 LAMTOR5 LAMA2 TECR UTP20 NOVA1 TFEB PAFAH1B2 CHN2 LLGL2 MAPK8IP1 NEK3 SEMA7A STMN4 DNAJC3 EIF5A2 LRRC8D SVEP1 RORB USP48 INSYN2A OAZ2 HR CTTN STARD9 FAM171A1 RMC1 METRN DNM3 RPL41 TMEM235 SBF1 SHQ1 FAM114A1 LTAP1 TMEM50A NDUFB10 TRIM2 SERTAD2 ADIPOR2 RPS10 GNPTG INPP5A CD47 SEMA6A WASF2 AGMO ENPP6 MAF MCAM SP1 C1orf52 CLDND1 UQCRQ COX6C CCSAP RTN3 NDUFA11 ETFB FAHD2B HECW2 FAM241A LDLRAP1 NT5DC1 FAM177A1 IFIT3 TMEM87A LSMEM2 CRB2 FAM124A MAP3K11 BAHCC1 RANGAP1 CST3 PLXNB1 SOX10 AURKAIP1 LRIG1 PLEKHA7 TMEM109 FOXN2 ABCA9 GTF2F2 RPS23 PCDH9 KICS2 LGALS3BP SLC27A1 ITM2C ZNHIT1 SH3BP4 SLC35D2 WIPI1 PMP22 PON2 MICAL3 IDS ARHGAP5 AMPD3 PLEKHM3 RPS20 ADD1 MIF SPP1 VEZF1 UQCRB PICK1 GFPT2 MAP4K4 FADS1 CARHSP1 DDR1 DYNLL1 TSPAN15 TCF12 GSTP1 DBI NFASC PDE8A OAZ1 HMOX2 FUT8 RABAC1 EDIL3 TMEM165 SPEN PLCL2 CDH19 RHOU LACC1 SH3GL3 RAB30 RPS2 RPLP0 SLC25A48 MORF4L2 RAB5B PARP8 HIP1 TMX1 AKAP6 PDLIM5 CANX LPAR1 ARL8A POLA2 RNF220 HP1BP3 BAZ1B PRUNE2 COPS9 TBC1D15 MT-CO1 CCT5 RAB21 CD22 PDZD2 SMOC1 RPL7A EEIG1 IGF1R FANCB FRY DYNLL2 SIK2 URM1 PRELID1 ADSS2 NDUFB11 KIF6 PTPRM CNTN2 NDUFB7 BTG1 GAB2 SLIRP ITFG2 HSD17B4 RPL36A TF AGAP3 CTNND2 COMMD2 IFIT2 TUBB4A HIPK2 TCP11L2 ADAMTS8 SF1 HHATL ATP5MC3 NCOA7 CSRP1 PLEKHH1 SPCS2 CHCHD2 SELENOW PTOV1 CTSL CPQ DAAM2 RNASE1 APLP2 GNAZ RPL39 SECISBP2L SNX30 TTLL7 PARP1 SELENOT CHRM5 JKAMP PCNP GAS7 SLC35A5 CPD RPS8 SLC6A6 PSME3IP1 TSPAN5 WDR83OS SARAF DHCR24 GREM1 EFNB2 SPATA22 CLASP2 ZBTB37 PPIA MIGA1 FOXP1 ADAM15 C12orf76 LGR5 CINP FOXO1 OSBPL9 PRDX5 CLCA4 ATXN7L3B UNC5C UQCR10 FAM13B TRHDE ZNF281 ATP5PF EEPD1 SKP1 SSBP2 AHSA1 STARD7 FTCDNL1 ZFP91 KCNJ10 DOCK1 GPX4 MAP1A LMO4 ST3GAL4 PEX2 SLC22A15 TRIM23 KBTBD3 EIF1 USP54 PLEKHB1 ZBTB44 MFSD12 DOCK10 PET100 DNAJC6 ZNF536 CPEB2 RAB3IP HTRA1 PHLDB1 CHURC1 FRMD5 SAV1 EIF5 HHIP ITM2B WDR20 SIPA1L1 CPNE2 AMER2 TMEM26 PTGES3 JAKMIP3 SLC2A12 KATNAL1 RHOG SGCB AGTPBP1 TAF7 YWHAQ SPTLC2 MRFAP1 ARPC5 ATF3 PRDX1 MTDH RPS6KA1 TTYH1 ABCA2 CHD4 UACA KIF19 GDE1 NDUFA1 TBC1D2 ACSS1 ATL3 KLF13 DRAP1 ABCA8 CCDC150 OPTN NFIB FBXL7 MVP TRIM59 PTBP2 VPS35L UBE2G1 BDH2 NUDT9 CDH13 RHOA MYL6 ADCY5 PAIP2 AKNA ZNF160 CREBRF FGFR2 RABL6 RYBP CTNNA3 ARAP2 CDR2L UBQLN1 SCARB1 PHLPP1 ABCA1 PLEKHA1 DLG1 ARHGAP22 DPYD DYNLRB1 GSN MT-CO3 GLCE TXNIP HYCC1 CAPN13 ABHD17A LRP10 FIS1 GPM6B KLF3 MAGI2 TUFM OTUD7B ANKRD18A CHADL ATP6V1F PSAP SLC48A1 RO60 HAPLN2 CES4A FA2H FNIP1 LIPA GRB10 NLGN1 CAV1 ARMC1 ERBB3 FAM50A PTMA LAYN LARP7 NTRK2 BCL2L1 RGS3 RASSF2 APPBP2 IFI27L2 BRCA1 PRNP SEMA4C HMGN2 USP32 GGCX LRRC7 UVRAG CA2 CAST ZFHX4 CYBRD1 C19orf53 EML2 MT3 DIPK2A FAIM2 APLP1 PRIMA1 ZBTB7A NAIP WASHC3 ST13 CEP128 CLK1 EML1 QKI PSPH RPS3 RPL36 MIEN1 CFL2 BNIP3 TCFL5 TSLIG3A ELAVL3 ZFYVE16 FAR1 POLR2J DPYSL2 INSR UBE4B PDIA3 SLIT2 TCEAL7 TSC22D3 MITD1 PLEKHG3 SYT11 ATP6V0C CBX7 PYURF HERC3 PNPLA7 CYC1 SLC4A2 TALDO1 ST3GAL6 IFI16 CBR1 TOMM6 ITGB8 ENO4 CTDSP2 CXXC5 P4HA1 IRS2 MYRIP CAMK2N1 SYNGR2 ATP1B1 ECE1 ATP5MC2 ZNF652 B2M UBL5 ATP5MK HSP90AB1 DYNC1I2 AASDHPPT ATL1 FCHO1 NECAB1 HEPACAM DOCK5 JADE2 HOMER3 CD9 STARD10 PRKAR2A CD164 FOXK1 PTK2 ARHGEF18 MND1 GXYLT2 TCEAL9 DNM2 TRAF6 SLITRK5 ZNF397 UBA1 ZNF358 PEG10 SSNA1 RILPL1 STOX2 LRP11 POPDC3 ANXA5 ERH SCD KAT6A ITGB4 IFT88 RASGRP3 NIPAL3 PAXX FEM1B REEP3 NIPAL4 LAMP1 ZNF638 PDCD10 CXXC4 ACYP1 NACAD RPL13A TULP3 CORO2B ALDH8A1 ST18 TMEM151A MYO10 TLE5 LNPEP MRPL51 POC5 TOB1 CILK1 COLGALT2 POLR2I DHCR7 TMCC2 ZNF644 MBP ZER1 TTC7A EPHX1 C1GALT1 MAP2K2 CARNS1 MT-ND1 BBX KIAA1755 PTPN11 CCNE2 CCT3 PPP1R3E RPS11
